Paper: PMC10244402
Source: Rummagene, which extracts columns of genes from supplementary tables. Genes are given as human symbols even where the study used another organism, and not in the table's order.

Column: 41418_2023_1146_MOESM2_ESM.docx-0-Antibody
Caption: of Veterinary Medicine & Biomedical Science Histology Laboratory. Immunostaining was performed as previously described [**1**]  Supplemental Table 1
Genes (15): VCL MAP1LC3B SIM2 ATM PRKN SLC34A2 PPARGC1A PARP1 CSN2 MKI67 DNMBP ACTB TOMM70 OPA1 VDAC1
